Source: Rummagene, which extracts columns of genes from supplementary tables. Genes are given as human symbols even where the study used another organism, and not in the table's order.

Genes (25): PAX6 DLL1 ISL1 PRKCH ANXA3 NFKB1 PTGIR SEPTIN4 EPHB1 POR PROX1 BCL2 KCTD12 CACNB4 RELA ANGPTL4 NR6A1 NIBAN1 PLA2G10 PECAM1 WNT4 CYP4F3 GCM1 CDH3 NANOG
Column: nutrients-14-02377.nxml--Gene_1
Caption: in the context of either high- or low-ENL phenotypes are listed in Table 2; **Table 3**  Top ten one-, two- and three-gene linear discriminant analysis classifiers in low-ENL excreters are shown. Highlighted genes were also differentially expressed after flaxseed lignan extract vs. placebo treatment in low-ENL excreters. “bresub error” indicates the bolstered resubstitution error for the respective classifier (classifiers are ranked according to that error measurement); “∆ε bolstered” represents the decrease in error for each gene set relative to its highest ranked subset of genesTSTA3ULK1MAML1KCTD17TRAFD1

Genes (9): SEPTIN4 GJB1 RELA NFKB1 PROX1 HOXA13 ANGPTL4 TRAFD1 GFUS
Column: nutrients-14-02377.nxml--Gene_2

Genes (5): GFUS MAML1 KCTD17 ULK1 TRAFD1
Column: nutrients-14-02377.nxml--Gene_3

Paper: PMC9230005
